Gene lists read by software from the paper's tables and supplementary files (Rummagene). Names were converted to human gene symbols, whatever the organism studied; row order is not kept.

Genes (15): ABL1, ALK, AXL, EGFR, FGFR1, FLT1, FLT3, KDR, KIT, NTRK1, NTRK2, PDGFRA, PDGFRB, RET, ROS1
Column: 41598_2021_Article_83069.nxml--Kinase
Caption: kinases using a radiometric assay with ATP concentrations at Km. As shown in Table **3**  Measurement of the inhibitory effects of synthesized derivatives 6d, 6e and 6f against a panel of different tyrosine kinases6dABL1ALKAXLKITEGFRFGFR1FLT1FLT3KDRPDGFRAPDGFRBRETRON/MST1RROS1NTRK1NTRK2

Paper: PMC7878917
